Source: Rummagene, which extracts columns of genes from supplementary tables. Genes are given as human symbols even where the study used another organism, and not in the table's order.

Genes (40): CCDC184, ZNF263, LIPG, ATL1, ACTR3, RPS6KA2, COQ2, BLM, C6, IQGAP1, UGT1A8, SLC6A12, CFHR2, TTC38, BDH1, PPP1R12C, ASCC3, CFH, NHSL2, KIF23, LZTS1, MED15, CRAT, FAM3C, CCL18, DDX60L, TNFSF12, KCTD11, LAMB1, ECI1, FDX1, CAPG, DNM3, PPARG, HMOX1, OPHN1, EPSTI1, HJURP, XPNPEP2, KNL1
Column: giag097_supplemental_file.docx-6-Gene_symble

Genes (42): ARRDC4, HOXB4, RAP2B, BHLHE40, SEPTIN9, CNN1, CFAP36, UROC1, ARHGEF10, EEF2K, PTK7, LRRFIP1, ZNF521, SAMD9, INF2, UNC5B, TGM2, MGAT3, MAP6, ZNF423, WNT2, MIA, TIMM23, ZBED8, CFHR3, CFHR5, ITIH5, PLEKHG1, HEPH, SLC25A37, F10, UNC5C, RASA3, MAPK7, FAP, EDN1, ACSM5, DNM3, TBCK, ERCC6L, AMOT, SLC25A15
Column: giag097_supplemental_file.docx-6-Gene_symble_1

Genes (38): EPSTI1, TTC38, UGT1A8, MED15, NHSL2, COQ2, DNM3, KIF23, C6, IQGAP1, CFHR2, LIPG, ATL1, HJURP, ECI1, LZTS1, CAPG, KCTD11, FAM3C, TNFSF12, SLC6A12, BDH1, LAMB1, OPHN1, PPARG, ASCC3, CCL18, CFH, DDX60L, CCDC184, ZNF263, CRAT, PPP1R12C, KNL1, BLM, ACTR3, FDX1, XPNPEP2
Column: giag097_giga-d-26-00172_revision_1.pdf-23-Gene_symble

Paper: PMC13741247
